Paper: PMC12404745
Gene lists read by software from the paper's tables and supplementary files (Rummagene). Names were converted to human gene symbols, whatever the organism studied; row order is not kept.

Column: jci-135-185602-s307.xlsx-Ppp2r1a_interactor-Protein
Genes (500): MKI67 FBXW4 RIOK1 PPME1 ACACA PPP2R2A CCDC6 MAP4 PSMD7 KIF5B NHLRC2 TDRD9 LRRK2 FBXW7 ABCF3 INTS9 CSNK2B PRMT5 FAN1 MYC CDK4 RPSA INTS3 PSMC2 HSD17B10 RORC LIMD1 SLC4A1AP RBMX PPFIBP1 G3BP1 PTPDC1 EEF1A1 TGM2 THOC6 MAP2K3 RPS3 FOXO3 MTCL1 PTPA RHOF ATG16L1 FOXC2 ARHGAP25 FOXD4 SERTAD4 PPP2R2D TFPT STK25 PTPN23 MAX ATP1A1 CARD11 INTS14 TEX101 DDRGK1 ATXN1 SMAD3 CYC1 PSMD11 MAP1B HDAC5 OGT ARIH2 IMPDH2 NRBP1 SCD CHMP4C PSMD2 DAPK1 DERL1 FOXC1 POLDIP2 NOTCH1 FOXS1 DYNC1H1 PDCD10 MAFB PRKCI IKBKE BBS12 STK24 PSMC4 EP400 NAPA SMAD2 PPP2R2C HIF1A GANAB IQGAP2 MINDY4 HNRNPA1 ATP6V1C1 MARK4 WWP2 ZNF750 FSAF1 CDC42 NPM1 BAG1 PLAAT3 CTTNBP2 PMS1 ASAH1 STAU1 SRGAP2 SNRPD2 ZFYVE9 LARP1 ELAVL1 USP7 EIF4G1 PEX1 PINK1 DDB1 PHLPP1 DUSP19 PSIP1 NFATC2 INTS12 CDC37 LNX1 NACA HTRA4 PARP1 NFS1 GRIN2A FKBP10 PSMD1 ZCCHC8 CTNNB1 CDC5L VAMP7 CAPZB SET RCHY1 MTCL3 AIMP2 TNS2 HNRNPF BRD4 BCL2L14 SQSTM1 DLST TMCO1 FECH VPS13D RECQL4 RPS8 TRAF3IP3 ESRRB KLF8 ITFG1 RPN1 AKT1 PLEKHA4 ZSCAN18 PARK7 RAB1A NABP1 PC ITGA4 BIRC3 AHI1 HR RHOQ PPP4C PPP1R12B CCDC9 DUSP10 TXNIP EIF4A1 CIC ESR1 SYDE2 HSPA5 CAV1 HSPA8 PPP2R5B STK26 VPS35 AAR2 TGFB1 PSME1 RPN2 ALDH18A1 IER5L BAD FGFR1OP2 GFPT2 PPFIA2 DNAAF5 PPP2R5D PPP2R2B PSMD3 TBL1XR1 TFAM INS HSPA1A NDUFAF1 HSP90AA1 MLH1 MAP4K4 KLC1 TBCCD1 RAB11A SART1 CAD WDR76 GSPT1 RNF41 YWHAB RAF1 STRN4 CTNNBIP1 MCM3 CFAP410 HAPSTR1 SERTAD2 RACK1 PRDX1 SAMHD1 AMBRA1 EEF2 SUMO2 STRIP2 S100A9 PTPN14 KRT18 UGGT1 ABI1 EHD1 POLR2E CIT CBX1 CDC20 ATM SLC25A3 ZFAND6 ARRB2 RIN3 PRNP WARS1 ACLY AHCY RAB7A SOD1 GSTK1 SYNM CDC25C NOSIP KLHL15 PRR14 DNAJC6 STUB1 MCC RIGI SIKE1 IGFBP5 C9orf78 PACSIN1 SNW1 YAP1 TAB1 EZH2 ADRM1 RBM39 PSMC5 LPP CDK9 ALDH1B1 STRIP1 FKBP5 KIF14 ARL6IP5 INTS2 ZNF414 NCAPH2 ALDH2 GRPEL1 POLR2K PSMC6 PPP2R1B RIF1 EGFR PRKAR2A ARNT SDHA IPO5 CRY1 CTTNBP2NL INTS11 YWHAG PPP4R1 MOB4 PPP2R5A IQGAP1 FOS S100A2 VIRMA MT-CO2 PPP2R5C SMC4 RHOB FZR1 HDAC1 MACROD1 PPP2R3C CCDC43 PPP2CA UBE2M CTNNA2 PTPN7 MSN CANX SLMAP PECAM1 GRB10 RPAP3 CARHSP1 RAVER1 ZEB1 TRIM25 PLEKHA5 PDCD4 HSD17B12 PSMC3 RNH1 BCL10 RAB18 SPRY2 LATS2 MARK2 UFL1 VCP IRS4 PRMT1 SIK2 COLGALT1 MAP3K7 PPP2R5E TPM3 PRC1 MEPCE PABIR2 C1QBP GFPT1 CEP19 TP53 FAM13A IER5 RAC3 TOMM22 ACTN1 FN1 NCAPD3 ARAF MYH10 RDX ANKRD55 CIP2A PRR14L MARK3 PRKN RBM7 CDCA4 CCDC8 UBC NOD2 SPAG9 MYH9 PSMA1 ANXA2 RHOD POLR2B FAM43A BMX MTREX ARHGAP39 SNAI1 INTS5 BAG5 EHD2 CKB DLD CUL7 BTF3 SIRT7 FBXO7 STRN NCAPD2 RPS6KB2 PRDX2 INTS6 CCAR2 ESR2 LRPPRC LMBR1L CHEK2 HDAC4 RPS10 HSPH1 RIPK4 PSMC1 ACADM RHOBTB2 URI1 ENSA CFTR CAMTA2 AGR2 MARCHF1 SMURF1 SUPT5H DUX4 INTS7 MID1 CALCOCO2 NCAPG RPS19 DNAJC5 PLS3 ESPL1 VCAM1 CUL4A ARPP19 FBXO43 DHX15 AICDA ZNF219 ECSIT CDK1 MGST3 ANKLE2 INTS8 VTA1 MBIP ZC3H18 IDH3A CCND1 PPP2CB EP300 EGLN3 MCM2 C1orf21 FAM13B IER2 DGKH GLI2 NTRK1 PPFIA1 RAB11FIP5 UQCRC2 MAPK6 NOS2 CDCA2 CEP43 OBSL1 PPT1 PPFIA3 DUSP9 AMOTL2 LGALS9 RC3H2 HSPA9 GOLGA4 STRN3 LSM14B TIPRL EFTUD2 IFI16 ANAPC10 E2F4 TRADD PSMD6 H4C1 CUL3 ARHGEF2 CSDE1 SMC2 DYNLL2 FASN U2AF2 PSMD12 TNPO3 NABP2 CLTC CSDC2 INTS13 DCAF1 BAP1 RAP1A USP15 INTS1 SERTAD1 CLCN6 MTMR14 SPRTN LARP7 PABIR1
